Paper: PMC5133484
Gene lists read by software from the paper's tables and supplementary files (Rummagene). Names were converted to human gene symbols, whatever the organism studied; row order is not kept.

Column: 12919_2016_Article_8.nxml--Gene
Caption: data set that had not been represented in the smaller family data set. The **2**  Top 20 variants influencing simulated SBP and DBP in the GAW20 unrelated exome sample, in decreasing order of variance explainedMAP4TNNLEPRCGNFLT3GAB2PSMD5FLNBLRP8HIF3A
Genes (10): TNN, FLNB, MAP4, FLT3, PSMD5, HIF3A, LRP8, LEPR, GAB2, CGN
